Paper: PMC4819171
Gene lists read by software from the paper's tables and supplementary files (Rummagene). Names were converted to human gene symbols, whatever the organism studied; row order is not kept.

Column: srep23984-s3.xls-Table_S1_MSS_1h-Symbol
Caption: Supplementary Table S2
Genes (40): ARNT2, LRRC71, FAM81B, PRKAA2, DNAI2, AKAP11, KIAA1671, HMOX1, CCDC74A, ARL5B, FOSB, CIMIP1, CCNA1, MTCL2, CCNB1, SIK1, ROPN1L, FOXJ1, CCDC74B, ZMYND10, HBB, TPPP3, NR4A1, CIBAR2, FOSL2, TUBB4B, CYP26A1, CIMAP3, CDHR4, GSTA2, IRAK2, OLFM4, DDIT4, ANXA1, MORN5, AKAP14, SOCS3, SPAG6, DRC1, CAPSL

Column: srep23984-s3.xls-Table_S2_MSS_4h-Symbol
Caption: Supplementary Table S2
Genes (46): HBEGF, CYP1B1, NCR3LG1, SERPINB5, SFN, SLC7A5, ZNF469, INSIG1, DUSP6, RASD1, ADM, GDF15, MAP1B, OLFM4, ATF3, FGFBP1, SPRR3, ODC1, TNFSF18, HS3ST2, DKK1, TRIB3, FOSL1, PMAIP1, UPP1, HMGCR, LIF, HMOX1, CYP1A1, TXN, STC2, HDAC9, ERRFI1, FAM156A, KLF2, ADAMTS1, DUSP5, AKR1B10, PPP1R15A, MSMO1, MYC, HMGCS1, RPTN, SLC7A11, IER3, TXNRD1

Column: srep23984-s3.xls-Table_S3_MSS_24h-Symbol
Caption: Supplementary Table S2
Genes (63): RHOB, IL1A, CCN2, GDF15, HMOX1, TOP2B, HKDC1, CYP1A1, STC2, FTL, FGR, MAFF, LIPG, AKIRIN2, DUSP5, DUSP6, NQO1, TRIB1, SPRR3, HBEGF, S100A8, ZBED2, TNFSF9, AKR1B10, TXN, ERRFI1, SERPINE2, ATF3, DKK1, MAP1B, UPP1, FOS, ZNF469, SLC7A11, SFN, SLC7A5, ODC1, OLFM4, PTGS2, C2CD4A, KLF4, IER3, SLC20A1, TRIB3, EDN1, SH2D5, RPS17, PHC2, ZNF275, MYC, CXCL2, CCL5, IRAK2, DUSP1, FOSL1, ADM, DUSP2, KLF2, KLF6, CXCL8, RPTN, PPP1R15A, PMAIP1

Column: srep23984-s3.xls-Table_S4_Ev16_1h-Symbol
Caption: Supplementary Table S2
Genes (42): TPPP3, CYP26A1, CORO2A, CCL20, KCNK5, ERRFI1, DHRS3, SMN2, SIK1, TSC22D3, ID3, CYP26B1, FOSL1, ARRDC2, GPNMB, OLFM4, PHACTR3, TF, TRIB1, DUSP5, ATF3, PSAT1, FKBP5, PER2, SERPINA1, DDIT4, CAVIN2, KLF9, ATOH8, KRT13, SPDEF, AKAP12, SLC16A14, F3, NR4A1, RHOB, CYP1A1, MAFF, FN1, TCIM, ID1, ZBTB16

Column: srep23984-s3.xls-Table_S5_Ev16_4h-Symbol
Caption: Supplementary Table S2
Genes (9): MIGA1, CXCL1, CSF2, CYP1A1, CXCL8, FN1, SMN2, MMP9, CYP26A1

Column: srep23984-s3.xls-Table_S6_Ev16_24h-Symbol
Caption: Supplementary Table S2
Genes (5): TOP2A, OASL, ZNF275, OLFM4, TOP2B
